Paper: PMC13715246
Source: Rummagene, which extracts columns of genes from supplementary tables. Genes are given as human symbols even where the study used another organism, and not in the table's order.

Column: v1.xml-Table_2-Gene
Genes (9): CD44, CDH1, CDH2, CHGB, NANOG, POU5F1, SOX2, VIM, ZEB1
